Gene lists read by software from the paper's tables and supplementary files (Rummagene). Names were converted to human gene symbols, whatever the organism studied; row order is not kept.

Genes (916): CDK1, SLC1A5, SLC51B, APOA1, OR6C76, FAM131B, OCA2, ATP4A, PDK2, RPL30, CHDH, C1QTNF3, TAC1, CMA1, CCT8, EIF4EBP1, SIX4, SNRNP40, ADH5, AQP5, PTPRJ, APC, RNF5, HLA-DOA, NOG, PKD1, ADAMTS9, CDK5, KHDRBS1, SPAST, SPR, NFASC, SPTBN4, EPGN, WNT8A, PTK2, GCLM, CD40, PZP, ICAM3, IL17B, CYP2A6, PIGZ, FGF18, CASK, UBE2V2, RPS6KA4, RXRA, SLC39A7, CDK19, RAB31, LPIN2, KLC1, EIF2A, OR1D2, SLC9A1, KIF2C, TH, AVPR1A, KCNH2, HMGB2, LCE3E, PIK3R2, ZC3HC1, NPFF, EP300, CYP4A11, ATP2A1, TOPORS, PRELID3A, ETFA, CMPK2, LRRTM1, IL11, MUCL3, DHX58, EVA1A, CD74, HKDC1, GATAD2A, KCNJ3, LMAN1, FOXO1, MKRN1, PLPBP, ISL1, ARL6, MTDH, PID1, MTMR2, VPS41, SALL3, CHRNB1, ADRB2, NDUFA5, CRHR1, POU4F3, IFT57, TRAF6, GNG3, IL20RB, ATP5PD, AKT1, TP63, ITGB3, MMS19, PLPPR2, TNFSF18, OR6B3, PROX1, HTT, ATM, APP, MSX1, GPI, PJVK, FOXA3, CYBA, HOXB9, EGLN2, SPATA18, PPP4R2, EDEM2, KDM3A, TRMT61A, WFDC1, AXL, STYK1, MSX2, SEMA3A, VEGFC, AP1AR, NAV2, AIRE, PHGDH, ZFHX2, AIF1, PSMB5, ARPC1A, INHA, HELLS, RELN, NEURL1, GNAI2, SPINK6, NLRC4, LEF1, HOXB5, LATS1, ATP1B2, SPAG6, GPER1, WAS, ADORA1, IFT74, TLR9, SYNDIG1, RPA1, OMG, LRRC46, KRTAP12-3, RGPD1, HCN4, CLIP3, NTRK3, SEC61A1, IFNA2, LYN, CYCS, EAF2, ASTL, ARK2C, EPM2A, BGN, B4GALT4, CA4, SPTBN2, INPP5B, LTK, MOS, MRPL55, KLHL10, SGSM3, CYP26C1, RBPJ, PREX1, GCNT1, SCG2, MSC, TMED7, TMOD3, KLHL1, EZR, ZNF174, SH3BP4, STX1A, RPS3, CDC25A, KLB, TNFSF15, TPM1, ALPP, NRCAM, APLF, ZCCHC18, POFUT1, CCBE1, ARHGAP36, MRPS10, PSMA3, DDC, CREB1, LGR4, MED1, GSK3B, NUP214, POLR3GL, RAB13, NDUFB3, H6PD, RAP1A, P2RY2, M1AP, TIMELESS, SIX3, HUS1, RFX2, C4B, RYR1, ZNF334, SLC35D1, DENND3, SERTAD2, C1QTNF12, SLC39A1, KNL1, WNT3A, LCAT, NOBOX, HDGF, HLA-E, SEMA4C, TMBIM4, TCEAL8, SHMT2, CCDC22, GFPT2, SLAMF7, RTEL1, CDC42, COX5A, TTYH3, GCDH, MPDZ, LATS2, PBX1, BCR, STX5, ZNF548, MYO1G, SLC25A53, SHMT1, SFRP5, ACSL6, RHOXF1, GSK3A, PLEKHG5, FGF2, RPL10A, DSP, PKHD1, PES1, PAK4, H2AC6, SEMA4B, PIGO, GRHL2, BIRC2, PDGFB, VAPB, RBM20, PIP4P1, SRSF5, OR14A16, SLC10A2, HLA-DRB4, L3MBTL1, TAP1, RNF139, PLK5, IKBKG, SPHK1, RAC1, BMP4, CDC6, CPEB1, CHMP2B, RAB40B, S100A14, MAP1S, EFCAB7, AGTPBP1, IL32, DLL1, SHC1, MRPS7, FAS, PREX2, GCG, CKMT1A, DDX10, ZRANB1, MYOG, ROBO3, RAB38, UQCC1, TWF2, WDR3, PGAM5, VTA1, POMT2, UBA52, HMOX1, NPHP4, TMSB15B, OR6Q1, DLX2, UBE3A, IFNA8, EFNA1, RAD50, CXCL12, ARPC3, SLC16A7, TGIF1, DIAPH2, LY96, ITGAL, GABRB2, ROCK1, BAK1, IDO1, CCNB1, TNXB, CDK14, PCCB, MAOB, PIK3CB, LSM4, PTPRK, RGP1, INSR, FZD5, SFN, CEP85, NLGN1, KAT8, P2RX6, A2ML1, NPY1R, HOXD11, TFPI, CPE, NR4A1, CXCR4, SSH1, MPI, ARHGEF5, TPO, PRKCB, ABCA12, ALG5, RAB21, ALPK1, TLR5, RPL18A, PLAU, CLASP1, FZD4, EPHA7, BPGM, ATG4B, PRKAB2, SPRED2, USP47, SLC35A1, KLF3, FOXP1, RNF2, MCCC2, PROS1, ANKRD27, MAN1A2, CTDNEP1, CDC27, FGG, UTS2, DRD1, TADA2A, CLN8, GTSE1, TP53, CHRM5, THBS2, GPX5, PPP1R9A, STMN2, SEMA3E, LMF1, FOXA2, ABRAXAS2, TSNAX, BMP7, PTK2B, MEFV, ADAM15, HSP90B1, ATP2B2, QRFPR, CRY2, AMD1, PLCG1, BRS3, KYNU, SMAD2, PGM2L1, RICTOR, GHRL, HLA-C, SMAD1, DARS2, TRPM8, MAP2K6, MKS1, OGT, SOD1, INPPL1, IQGAP2, LAMP3, LTA, FKBP8, SULT2A1, NDUFA10, DCLK1, TAT, ZNF703, ACCS, UBE2K, MCU, TRIP13, AKT3, HEY1, DYNC2LI1, NKD1, CCKAR, NDC1, HMGCS2, FBN3, PDILT, NODAL, GMEB2, STX2, B3GNT5, UBR1, NTF3, RAB9B, SLC4A5, JMY, OR1N2, TK1, KCNJ15, NRGN, SCNN1D, DNA2, E2F4, CLDN11, CASP10, SRC, XIAP, TAGAP, HMBOX1, ARL4C, EIF4B, BLOC1S2, SKP1, DPYSL3, LGMN, CFAP126, EMX1, CBLC, MRPL23, XPO1, CXADR, RBBP8, GIPR, UBR5, ACADM, RPL36A, PRKAB1, LIPG, KIF17, RALA, NDUFB6, PTPN6, JAG1, HOXA1, AXIN1, WFS1, H2BC21, CACNA1A, MOCS3, PARP1, CAB39, PARL, AMBP, SLC44A2, OPRL1, MTUS1, PPP1R9B, NOX1, EGFR, LEFTY1, DLX5, SCIN, AGTR2, CDH13, IL1B, NUCLEOLIN, DAPK1, PFKFB3, CYTL1, OBSL1, ITPKB, NDUFAF7, REPIN1, NPTN, PPBP, CHRNA4, OIP5, KCNJ2, P2RY12, GAK, TULP4, CNTRL, LSM14A, IKZF3, NCKIPSD, ERCC6L, SDC2, IGF2R, DDX21, MYL9, GNAT1, RELA, CD8B, SUPV3L1, NR1I2, NUP210, ATP1A2, RND2, CACNB4, ANO6, SOCS3, ITGB1BP1, CD3D, CNGB1, IFNA4, ARHGEF9, YIPF5, ATP1B1, GDE1, EVC, MORC1, FOLR1, ADORA2B, CDH23, PALB2, TLR2, EGLN1, COX16, FOXD3, FGF23, CCL2, RASSF5, EIF3A, THEM4, UBAC2, SNAP25, STX17, PPM1L, HMGA1, PMPCA, IGL, MDM2, GK, EDNRA, TBC1D4, UNC13A, NDFIP2, MEIOB, CCL19, WNT11, MED9, FLT3LG, DNMT3L, KATNB1, COMP, BMP6, MC2R, TNFAIP1, MAPKAPK3, RNF175, GATA6, MAP7D2, PENK, TNNI3, OR2AE1, OSBPL7, GAR1, DGAT2, MIS12, KIF4B, PMAIP1, REG3G, APBB2, DNAJC27, CFAP46, ACOT7, SOX15, E2F1, MMP13, RAG2, SCYL2, IFIH1, NLRP2B, SENP6, LRRK2, PLAGL1, ZNF549, NAP1L1, TPM4, KCNQ5, KMT5C, NSD2, INHBB, TPR, G0S2, TRIM56, PRKCA, FOXRED1, KLHL8, HOXA11, DLG4, GCM1, CAD, TBC1D25, PCYT1A, CLTC, DAO, FOSL1, STXBP3, PSMG2, CRK, SRSF11, CHMP2A, PSEN1, IFNG, RFC5, SSTR5, PAH, JUP, SFRP1, MAGEA2B, TMEM119, TSC1, CHMP4A, PSMA6, MNS1, AP2A1, MAPK11, WT1, MRGPRX2, UBB, SOX9, MGST2, RAD51B, MYLK3, CRHBP, RNF168, TTC8, STIM1, PCDHB8, HNRNPUL1, PIGV, KCNS2, CHRM4, ANKZF1, ABCC2, IMPA2, GNAS, SCARF1, MYH1, CCL3, AGTRAP, ATG4C, RGPD2, RCVRN, ERP29, GHSR, EIF2AK1, PRPH, ATP1A4, ELK1, LEP, CDON, ZP4, CD244, SF3A1, MUSK, SIRT2, DCUN1D3, CHRNA7, FGF13, HECW1, ATOH8, MATN1, GPAM, PPIA, PLK2, PER2, ZC3HAV1, H1-1, NF2, NFKB2, PCSK4, CACNA2D2, CCL4L2, CMTM8, MED24, LAT, TGFBI, PAM, GABRR2, SLC6A4, USB1, ATP13A1, CRB2, DUSP2, BMP2, NOL3, AXIN2, SNAI2, ARHGDIA, SLC44A3, COPRS, F2R, SYT8, DIS3, HIF1A, CDKN1B, ABCB5, RPL38, MNT, FADD, LNPEP, BSND, ADAM12, ISYNA1, GTF2H2, NOTCH1, SCD5, DYRK2, BMP10, TIAM1, MAPK1, HCRTR2, NKD2, TRAM1L1, FZD3, NPY, YWHAH, LVRN, ZBED3, TGFB1, SMN2, PLA2G2A, SLC30A3, PSMD7, COX4I1, EXOSC2, CAMK2B, TAL1, CAV1, LRRC4, GABRP, DTNBP1, TEP1, RPS8, CD59, KPNA2, CELF1, VPS45, FKBP1B, APOBEC3C, VLDLR, CCT3, AMPH, TCAP, MYH13, DCN, CDH24, JAK1, KIF3A, MTA1, FBXW4, EHD1, NME2, B9D2, PPP1R42, DHCR24, PKP2, HLA-DRB3, SULF2, CASC3, BACE2, FANCC, CEBPB, NEDD9, KIZ, MYZAP, ATP2A2, STOM, NUP188, ERCC2, ADAM10, CSK, COPB1, SYK, PSMA7, EID2, H3C14, SP1, APOH, PSPN, IMPACT, ID4, SLC24A2, GPR55, OR6C2, TLR4, ADD1, FGD4, OR9Q1, ACACB, SMPD4, CD38, ERCC4, VEGFA, WDR62, PDGFA, MAPK12, SLC9A6, F5, DHCR7, SPCS2, NDUFA1, PDHB, FRMD6, IL34, UQCC2, TNFAIP3, FOSB, CIB1, EXTL1, EIF4A3, CLOCK, MCM3, EVPL, EDN1, ALOX15, PRC1, AGTR1, ELAC2, EIF5AL1, STUB1, GAL, TUBG1, FCN1, RDH13, CD14, PRICKLE1, PTPRZ1, NPEPL1, DEFB4A, AKT2, MGAT5B, HPN, H2BC12, INPP5K, AKAP1, AHCY, RFX7, SHROOM3, BMP1, PDE1C, CD109, MMP10, ACADL, PSME1, CLN3, AURKB, APOC3, SLF1, DHX40, BDNF, PLCG2
Column: pone.0200003.s006.txt--Unnamed_166

Genes (893): TNKS, LMAN1, DNAAF2, OLFM3, TIMM9, GLI2, RAMP2, FHIP1B, C6, TAF5L, LRRC8C, VEGFC, BRAF, SEC24C, CASP10, NDEL1, PRKACA, FADS1, NPRL2, GRIN2C, DNASE1L1, HRAS, EXOSC3, EHHADH, IP6K2, GRN, CPT1A, ARPC1A, ENPP1, COPZ2, CDC42, USP39, MID2, RDX, RCC2, CDKN1B, KIFC1, OBSCN, MTPN, GSS, OOEP, RCN2, PPBP, RNF146, TCAP, MRPL36, CSN2, TXK, GPR65, THRA, ADRB2, MEF2C, GBX1, LTBR, CYP1B1, ALS2, BAX, CLCN6, CDH17, DLGAP3, ABL1, BBS5, APBA1, ACTN3, RASL10A, PCDHGA1, ERBB2, PSMC1, CYSLTR2, REL, SERPINE3, PID1, BAIAP2L2, RPL19, PSMD9, OS9, EIF4EBP2, PDE4D, EXOC7, INTU, KLHL41, MPP1, UNC13B, ALKBH5, NSG1, GBX2, HSPE1, GPRC5C, CD24, USP6, WIPF2, CLEC5A, MRTFA, CYP26B1, TPTE2, PSMA2, WDR7, RIF1, ISY1, EDARADD, MAGEE1, ARHGAP6, CIB2, CENPT, HES1, MAP1S, BAG1, BRSK2, HAP1, DPY19L1, CDKN2B, NUP37, ADGRB1, MYDGF, NLRP12, MACF1, FA2H, CHTF8, CDK5, ALAD, CLEC4M, EIF4G1, MYO9B, HAS2, SEC16A, MRE11, STAT5B, NKAP, ACTA1, DCN, MRPL19, MCIDAS, PLCG2, SGK3, SRF, SOCS6, AIFM3, NPY1R, EXD1, TP53BP2, GNAS, SMAD3, CATSPERZ, CDKN1C, PSMD4, CTPS2, SOX8, HOXA10, AP2S1, SLC16A1, SLC7A6, HGF, CYBA, FAM3D, BIRC5, ASCL1, CYB5B, TULP2, WNT3, HOPX, NDUFA10, SULT1A3, CD52, NDUFA9, RXRA, CEP164, PLA2G10, SUPV3L1, RNF113A, ZNF304, CYCS, BLM, GPC3, XCL2, RBMX2, GNL3L, OXTR, CERS2, TLR9, RAD51, GHRL, MERTK, KNSTRN, INHA, NEK6, WDR1, CREBBP, SYT8, GPRASP3, LEMD2, PTPRM, THEM5, EMP2, TTC21B, GPAM, LUZP1, NICN1, NFIB, MTMR6, COX8C, SCARF2, LNPEP, TREM1, MMP9, TRAPPC6B, RAB13, NFKBIL1, ATP13A2, WNT10B, HTR1D, ATG4D, FEM1B, PRR4, RAB3D, HLA-DMA, CIB1, SSC5D, TFIP11, HTT, PTK2B, NRG1, KLK14, KCNJ6, METRN, TDRD9, AK5, OPRM1, GLRA3, SPACA3, STK4, SLC19A2, KCNG1, TANC1, GDF9, EIF3B, SYT1, TOR1A, CSTA, TRIM9, RIC8B, KAT2B, KIRREL1, PIK3R3, SLC47A1, RHOA, PPP3CB, RASIP1, TRIM37, WDR48, CYP2F1, ADIPOQ, TYK2, PSMC2, PAK4, DTNBP1, NKX6-1, TBXA2R, ATP2A1, NEDD9, IL11, SOS2, DTYMK, ZNF207, VDAC2, UBA52, MCC, CD40LG, TMEM102, SATB2, PKD2, SOCS2, PTK7, LCT, ZMIZ1, PDGFB, RIPK2, RANGAP1, MAD1L1, COX4I2, MGARP, MX2, METTL3, DDX23, SPART, TP63, TGFB2, AXL, DUSP19, HMGCS1, NDUFV1, FKBP4, MAP2K6, CAMK2D, AQP8, ADGRE2, KCNS3, HLA-B, SLC8A3, FGF7, C5AR2, APC, TMEM216, NGFR, OR1D4, MBNL1, MYL11, HNF1B, NUDC, IFT57, OR52M1, NANOG, DHCR7, GABRA2, ACACA, KLF4, GALNT5, TGFB1, VIP, GDF3, NQO2, MAP1B, BCAR1, PTPN2, STK39, ARHGEF7, IL10, PDXK, RSRC1, PACS2, CHAMP1, BIRC3, BMP7, IFNA1, MAVS, ZWILCH, EIF4G3, USP17L1, SYT9, SPAST, SMARCAL1, RFC3, ZNRF3, CATSPER2, VEGFB, LIG4, CAV1, EPHB3, SLC25A16, CD47, GNAI2, MDFIC, ABCG1, PRKACG, CHRNB1, BMP1, EXOC1, EDNRA, ADCY6, NCMAP, HOXC10, HSD3B1, NUDT18, SORL1, TSG101, TAAR1, ZIC1, CD151, GBA1, C3AR1, ROCK1, BTK, NAP1L1, HLA-DRB1, PTK2, LRRC4B, P2RX4, FOXF1, HSPA9, BRD4, MAP2K7, KMT2E, EZR, SLC9A2, SPDL1, TEK, GATA3, NF1, KYAT1, EHD1, RPS17, SURF1, BHMT, PPP1R2C, TLR3, MBD2, XIAP, RELA, NUMB, LTC4S, OSGEPL1, ASIC1, RAB3GAP2, SDCBP2, TPX2, BHLHE40, VHL, PCMTD2, BBS2, WNT5A, PRKN, DUS2, KCNB1, GSTT2, HEXIM2, CBY1, DLX5, SEMA6D, OR52N4, DHRS2, MELTF, SLC15A4, TRIM24, MUL1, VPS4B, PABPN1, BCHE, GPR50, ZNF703, DLG1, IL2, OASL, CSNK1A1, MCOLN3, NME1, LATS2, CAT, SDC1, CALR3, SNCA, CEP43, PRSS3, FSHB, SPTB, MMP14, RNF31, ANXA1, MAD2L2, KCNH1, SLC35F6, DOT1L, RNPS1, AJUBA, IMPACT, TGIF1, HPX, CAMK1, RBFOX1, PLK1, B4GALT3, ZEB2, TIE1, OVOL3, ADGRB3, XCL1, ERCC5, FXYD5, CAPN13, CASP2, GNAT2, TRNAU1AP, ATOH8, WLS, FOXA1, DROSHA, SPHK1, FGF1, MESP1, ACTR3, SLC44A5, TSSK2, APOA4, FN1, IGSF9, UGT2B7, ANG, PLA2G4D, LRRC15, UTS2R, RAB6C, LGALS9, BTBD9, PDE6A, ST14, MED16, DPM2, MDC1, NECTIN3, ARID3B, AURKC, FASLG, UPF3B, TEX14, PSMD8, SRD5A2, FZD5, POLR2E, NPNT, PROK1, STXBP5, TMLHE, MLST8, DTD2, NRDC, WNT1, KCNV2, PPID, TRAF2, PAX3, ZNF730, TUBGCP6, DVL3, AKAP14, SLC1A2, SPI1, SCN5A, ITGB3BP, STAR, TACR2, F2R, EFNB1, PPARGC1A, SLC24A3, UBE2D1, CCT8, RASSF5, APOE, ALOX12B, RPL28, OR51A7, DNM3, MBOAT1, SERPINH1, RASA2, EPHB2, AMFR, CDC37, ROR1, CD36, H3C7, APEX1, NKX2-5, MARK2, HMGCL, ACVR2B, AGTR2, RFFL, EGR1, PARS2, KCNK16, ACTR2, STAP1, LDB1, DAXX, CARMIL2, CLCC1, PSMA1, PXN, TNFSF18, RPS16, DBR1, FKBP3, ADCYAP1, GJA5, MYH9, HOXA2, PIGY, FER, MSTN, ETS1, SPTSSA, PRDX3, GDF10, DLL4, GRIA4, CACNG1, SP100, ARL6IP5, TBC1D3, SREBF1, TGS1, CAP1, GADD45G, NUP62CL, MAP2K1, INPP5K, GPC1, CASP4, NCOA3, MYOC, WFDC8, P2RX1, TFPI2, PPP3CC, CD3E, ATF2, PES1, SULT2B1, YY2, SLC27A3, UGT1A9, SYT17, PKD1, SMARCA4, MARVELD2, SSTR4, SELENOI, STX1A, FGFR1, RNF17, H2BC12, SV2C, CNGA2, WIF1, RPA4, PSMC3, SKP2, LZTS2, ATP1A3, SDC4, SHTN1, RRAGB, LIPA, NUP54, FUT6, SERPINF1, SPTLC2, HACD2, NR1H4, IL5, NPR3, UBE2N, DRD2, MMP23B, OVCH2, CSNK2A1, MAP1LC3B, COQ4, GPR75, SF3A3, DAND5, CERT1, HMGB2, NTNG2, IL1B, ARRB2, SUFU, MVK, SEMA5A, NAPSA, KCNA7, PTPN22, FKBP1B, CD3G, PDE4B, IL4, GRHL2, CPT1B, ABHD2, TMEM67, MGAT2, TBX5, FGF9, DCTN1, HDAC7, EIF4A1, STOX2, RPS6, NHEJ1, ADRA2A, GEMIN8, DNER, ECM1, KCNAB2, FBXO8, HMGB1, NUP85, PTK6, SEC24B, IGF2R, TBC1D26, SMCP, CYP11B1, ADAM29, HOXA5, CAMK2G, H3C1, FOXP3, SERINC5, FKBP1A, CD22, KCNN4, GNPTG, VAC14, PAFAH1B1, CHGA, FOLH1, NKD1, GAPVD1, CNTN4, CLSTN3, RTN4RL1, SMAD4, LPCAT1, H2AP, MBD3, SLIT3, ITK, SNX6, IRS4, OCA2, IFNA2, TIMP2, PSMB1, POPDC1, MCF2, GPD1L, WAS, CD7, VEGFA, CALM3, MYO1E, SMARCD1, SETX, KISS1R, RPL29, LIX1, STXBP3, BCL2A1, CLASP2, ALKBH2, PHB1, AGPAT1, SLCO4C1, PF4V1, CACNA2D4, EDN2, PRMT1, RGSL1, DBN1, OTOF, B4GALNT1, FGFRL1, OTX2, BMP4, OR8G1, ANKRD27, CYP4V2, COLEC10, APOA2, RNASEH2B, POLQ, RPLP0, TRMT61A, HNRNPU, PGM1, IDO1, ELP4, S100G, GPC6, BCL3, OR52W1, INO80C, CERS1, IGF2, PDE11A, UBE2E2, MTRF1, BMP15, APP, MED12, UBE3D, CTSB, KIF4A, NRP2, SEMA3F, PIN1, ITGB1BP1, BLMH, SCN3B, ABCC8, SLC2A5, CRHBP, CXCL1, ITGB3, MAPK10, PPP2R5B, TAF4, MAGI2, TRIM5, SUMO1, P2RY12, LCK, ZNF415, UBR3, OR6C4, PSMD11, SAXO6, EIF4A2, CLIC3, CHD8, STIL, CAMK2B, KNG1, CHMP4A, ERLIN1, TMPRSS6, TNFSF14, CPLX1, TULP3, RPS6KA1, PLCD1, RPS12, ADSS1, GART, KCNMA1, CCL3, CLASP1, TLK1, P2RX2, GMFG, SLC27A4, DUSP10, CCR2, PLRG1, GPR26, ZNF761, ARF4, COX8A, BMF, ADA, DNAH5, MAP3K5, MBTPS1, ALDH5A1, CX3CR1, DOCK7, GRIP1, ASPM, WWTR1, ADCYAP1R1, FGF4, FZD1, HNF4A, DRD3, ANXA3, PHGDH, IFNG, TRMU, MFN2, SIRT1, PDE8A, PLA2G6, PSMB5, TMEM79, MYO1A, ACACB, FAM20A, KCNT1, HTR2C, PNKP, KRTAP10-8, TSC1, ASPH, SMOC1, ARHGEF5, CACNB2, AFF4, DISC1, GPR149, LAMB2, PTCH1, ST3GAL3, P3H1, NAV3, NTF3, PRKAA1, CORO1A, KLK6, MUC3B, FAS, ATP7A, PSMF1, DAW1
Column: pone.0200003.s006.txt--Unnamed_167

Genes (914): ADAR, CRH, UBE2V2, MTOR, TRIM68, FADD, IFNE, GFRA2, BOD1L2, FAM20A, HLA-DRB5, PYCARD, GCSAM, PTPN23, GAREM1, IL19, ATAT1, DRD5, HNRNPR, GNG3, PSMG2, PTK2, ZNF189, MIB1, KRTAP7-1, WNT7A, GATA3, FAM111A, PTPRZ1, EVX1, MECP2, MYF6, B4GALT5, OCRL, HIF1A, ATP2B2, TRIM13, FGF23, C1QB, TXNL4B, RELA, BMP6, DMRT1, BFSP2, PHKB, CALM1, GOT2, RGS7, TNFRSF6B, MYBPC3, CENPF, ZW10, DAZL, WNT3, OMA1, UGT1A9, CD14, CYP17A1, FBXO5, PTH1R, NFKBIB, CNGA2, EDN3, MUC16, FARSA, GPRC5B, ABCA4, MOGAT2, DRAM2, PID1, RNF111, CRKL, CHMP4A, HSD17B4, H3C4, INHA, LY9, HSP90AB1, RAC2, MFN1, CACNB4, GSX2, GSTM1, RC3H1, RAMP2, SNX2, ERP29, EIF2A, ADAM29, SCG5, ITGB3, OSTN, SNAP91, GSDME, NOVA2, CAPZA2, CTNNA1, CEP290, SLC44A2, PTTG2, NEURL1, KNCN, SRP54, INVS, LIMS1, NR1H4, FGF6, ERO1B, ITSN1, HSP90B1, RSPH9, MT3, HCN2, GRM2, GABARAP, CACNG5, KCNK4, RIMS1, CRY1, SHMT1, DAGLA, MBL2, APOA2, RAB35, RAD51B, RNF166, DRD4, IL4, OR5K1, PINX1, ARF4, AGO1, TSPY1, TRIB3, RAB8B, NUDT7, KIAA1586, SEZ6L, CKMT1A, IL33R, POLM, COLEC11, OR1S2, HLA-DPB1, RPS7, LZTS1, UBASH3A, HAP1, SERPINE2, SEMA7A, TIMM8B, PSMD13, CCL3L3, TAAR6, KIF2C, PIN1, AACS, PGAM4, BMP7, HDGFL3, PHF21B, ISL1, BGN, SLC16A1, TENM1, UPP2, MMP3, JPH1, IFT74, GEMIN5, CAST, POLE3, RAP1B, STAM2, P2RX3, KLRC2, EIF2B4, BAD, ERFE, IL1B, NFKBIL1, BBS12, PAIP1, FES, ALDH1A3, OR2H2, NYAP1, WASL, RPL35A, RPS27A, KCNH2, TOB1, TERB2, CD19, JAK3, RECQL5, SIRT6, PDE2A, CACNA1C, BRCA1, TRPV5, P2RX4, MAOA, MZF1, CNFN, TNMD, CTNNBIP1, MISO1, PPT1, CCR7, PCNT, PTAFR, ICOSLG, ATP1B2, EPN2, SLC6A19, BCHE, STAB2, P2RY2, RHOU, KDM2B, ASPM, NIBAN2, CAMSAP3, PSTK, CHD4, RDX, SOD1, G6PC2, SPI1, FOXC2, TTLL1, ATP2A3, PSMD14, CCSER2, IQCF1, TBC1D15, ADAMTS8, GALNT6, MUL1, PCM1, REL, EYA1, GPKOW, KIF5A, HLA-DMB, PIBF1, RHOB, TMC6, ANXA13, HYAL2, PLAUR, CXCL2, HSD3B1, ECE1, NPY2R, WDR62, WNT4, PAWR, ARF1, TMEM67, APOB, CCL19, RBM14, GLG1, ABR, CYC1, ALDH3A2, MYOC, MYRIP, CHRNA9, PF4, PRDX3, ECT2, TNFRSF11A, CFAP263, GTPBP4, TMEM107, ITPR3, RPL3L, PTPN1, BLOC1S6, SLC39A11, TAF1, PROS1, NTRK2, GLI1, CACNB2, ATP6V1B2, ATP5F1C, TAC1, OTC, PIK3R4, PIP4P1, AP5M1, AVPI1, PSMB11, PINK1, MAMSTR, EPHX2, CD74, ZIC1, NR2F1, SIN3A, ATP5MC3, MED23, PPM1F, MIF, TRIM28, BMP3, RPL21, CARMIL1, SEC13, PDZD4, PKP3, PDIA5, DDX39B, GTF2H3, ATG4C, TERF2, LEO1, OR10A2, METTL24, ROBO3, MYO6, HTR2A, OR51T1, GRIP1, SSTR4, ANXA1, CST4, SGPL1, HMGCR, TAC3, TOPBP1, KIF18B, GGT1, CAPN2, AKR1C3, DNLZ, CD4, REV3L, KCNA5, WASHC2C, LMNA, WNT6, PPCDC, HSPA8, LRP1, INSR, DYNLT3, CDK5, KIF23, PHF5A, PIM2, UNC13B, SLC25A14, WFDC12, SLC9A3, GNGT1, TBC1D30, GADD45G, EVL, ACOT4, NPTX1, YAP1, H1-5, CLTRN, RND2, GXYLT1, RAP2B, ARHGEF1, KLHL36, UQCRQ, TSSK1B, NPM1, COX6A1, PDSS1, PCID2, LRRK2, ENO1, CXCL12, WNT7B, WNT5A, ARIH2, PDE7B, NR4A1, ATP6V0A4, MMUT, ELK1, SLC3A1, HEY1, BMP2, RAB20, DDX54, FGFR1OP2, ROBO1, COL6A3, RAB10, CRPPA, MAMDC2, KMT2C, SCN3B, UQCRC1, CACNA2D4, KRT6A, DLG4, RPL26, PTPN2, RBM5, PAX6, INPP5E, COL11A1, VPS52, IL2RA, ZBTB16, SERINC2, GRN, GCLM, CBLL2, PPIL4, KAT2B, TSKU, NUP210L, FGD4, ERCC6, IQGAP3, ERAP1, SCAMP5, SUPT6H, NFX1, ATOH7, DENND1A, KCNIP3, PDK2, ADORA2B, SEMA5A, UFL1, PLPP3, PEBP1, ZNF768, USH1G, FGF10, EFNA1, RAB41, HEY2, MRPL33, SLC25A25, SLC25A33, AQP3, TRIM72, RPL19, CDC26, HEXIM2, OR8S1, PLEK, TGFB3, TRPA1, HMOX1, NR0B2, NRG1, BCL7B, NSMCE2, SH2D1B, UQCRHL, VNN2, TNC, FAT1, EPHA3, JCHAIN, CCNB1, DRD3, SLIT3, CTSG, SATB1, LEF1, STXBP1, PSMD5, PSME3, ABCG1, HOXC10, SPRY2, PIK3R3, SH3PXD2B, UMPS, STX7, PSMB4, SLC25A15, PLCG1, ERRFI1, RPL8, CCDC28B, GAPDHS, PLXNA4, GSTP1, CYP4F2, SMPD1, WRAP53, ROM1, PTPN20, NUP43, PCDHGA10, USP17L7, ZMIZ1, KIF24, SLCO2B1, NSG2, DSN1, TLR2, NAGLU, CHFR, MCHR2, HLA-DOA, SLC16A3, WDR1, SLC6A1, SYCP3, GGTLC1, TRIM65, EIF4E, LPAR1, ERBIN, RPS25, SYT1, ZEB1, PSMD7, PRKD2, TRIL, SNRNP27, H2AP, SPTAN1, NR2F2, NT5C3A, CLDN10, TTBK1, MAP3K6, SRR, SLC6A15, FGF8, PI4KA, ABCC3, CAVIN2, ZKSCAN7, CSPG4, ANPEP, CASP4, SCARF1, BCO2, GHRH, XRN2, MAPKAP1, CTNND1, IFNA2, RANGRF, CHRNA10, PRMT1, LRP8, MYADM, ERBB2, KIF2B, TGFB1, SLC32A1, ADORA1, PLPP1, MAU2, GNL3, USP17L2, MAP2K1, PADI2, H3C3, MYO7A, LAMA5, EIF4A2, PIK3CD, RPS6KA2, MUC1, C2CD4D, YME1L1, RPIA, VPS13C, SRD5A3, SREBF2, TNFRSF4, MSH2, FNDC3A, APOBEC3F, TPH2, CACNA1G, F2RL1, IPO4, TRIM55, SGMS2, NLGN1, FLT4, HOOK1, EPO, LRFN4, MAPKAPK2, TUBGCP2, PDE8B, ECSCR, DOC2A, ANP32B, SORL1, ARID5B, NOX4, ARPC1A, EGFL6, WNT3A, PRICKLE1, NEK11, AANAT, IL26, CFAP58, BMP4, FAS, MSRB2, MAP3K2, RELT, CDT1, CLSTN1, ACSM4, CTCF, EP400, SETMAR, RFC4, CDK5RAP3, CALCOCO1, SYNGR3, FGG, RSAD2, BST2, ZDHHC20, PDCD6, ATP6V1E1, CKMT1B, SST, PTPRF, FBXO7, EXOG, HTRA2, IRS1, TSHZ1, MEIS1, SPTA1, SLC10A6, ZXDA, PSMB3, EGLN1, RAX, ITGB1, NEK7, MED21, PGGT1B, CYP2S1, UQCC2, TRIM27, CLEC6A, TP53, RPS14, SLF2, ROR2, SCRIB, TPR, ALG1L2, HGF, SRI, FTSJ3, GOSR2, MAPK8, IL33, DBH, BCAN, CTTN, REN, CDC50B, IMPACT, KCND1, RPS5, MYCN, PNKD, SMUG1, PRLR, NFKBID, FGF20, ID2, LATS1, TNFSF4, KCNK7, GBP1, PPP1R35, LEP, SOX9, INPP5B, RFFL, TH, NCEH1, IQSEC1, ATP6V1E2, AIRE, TEP1, PDGFB, PRKACA, SLC28A1, UCP2, FAM20C, TBX15, KLF10, CDY2B, RHD, SCN11A, PFKFB2, SNTB2, LPIN3, MAPKAPK5, ATP6V0D2, GAS6, TBC1D3F, TAS2R16, KCNA2, ZNF415, ACTB, NUP35, SUV39H1, NSRP1, SLC38A9, H2BC11, CNGB3, MAPT, KAT2A, CAMK2A, TMEM176A, FN1, UNC5CL, NEDD1, TGFBR2, CHODL, OVOL2, POLG2, MEF2A, PRKD1, RTN4, ZNF268, KSR2, CCL3, LILRB4, PKN1, DEFA1, EIF3C, ITGB7, GDF5, COPE, CGN, DEFB103B, ATP2C2, THBS4, ZNF350, H2AC1, HAUS2, ELAPOR1, TSPY4, ECPAS, ING3, DRD2, CCND1, BNC1, FCER1A, SOBP, BCL9L, GALP, RAB3IP, CLIC4, ABCC8, TAF7, GAK, APOL1, TMOD1, RBPJ, FYCO1, RPLP1, PPP1CC, OPRL1, PPARD, B4GALT4, SULT1A2, PLEKHH2, HPR, DNAJB6, SLX1B, GRIN2D, PRKCI, GTF2A2, PSMB2, VPS4B, EGF, PAK2, SGK1, HTT, LRP6, CNTNAP2, MDM2, NELL1, COQ9, EXT2, LHX8, GPR37L1, ANAPC16, EFNB3, ACTN4, PPM1K, DDAH2, SLC11A2, SCP2, SMAD4, SYTL2, HERC1, CUL1, PUM2, ROCK1, SHTN1, AGBL5, C1QBP, MRPS25, NQO1, SCNN1B, AXIN1, NCBP1, MOB2, NDFIP2, CCL5, APLNR, RPS6KA3, CSDE1, CDS1, HSD17B8, CERS5, ADIPOQ, BNIP3L, ATF6B, FZD1, PTK2B, PIP4K2C, FMR1, P3H3, TCF3, WDR45, PRKN, CSF3R, CRLF1, NEUROD1, RPP21, MED24, XDH, THBS1, RHOBTB3, PRKCB, SPINK9, SLC17A4, CNTD1, TYRO3, THOC3, PTGER3, CCL26, DBN1, SOX11, MMP13, HUNK, TRPM7, TFDP1, NDUFB7, IL2RG, EPHB1, PHOX2B, FZD5, GSK3B, FOXO1, TGFBR3, SZT2, PLA2G3, TIMELESS, CYFIP2, PRKCG, NPBWR1, B4GALT2, VEGFA, COL13A1, TAMALIN, SOX10, F11, GPR27, HSF1, SENP5, TRADD, KITLG, EGFR, STEAP1, PPARA, FOS, YWHAG, PSMC2, CD27, UBA52, TRIM21, MRPS11, SOCS7, MDK, CCL11, FLNB, SCN3A, DEFA1B, TNFSF11, PTPRR, NDUFB8, PLXNA2
Column: pone.0200003.s006.txt--Unnamed_168

Genes (904): PCSK5, F2RL1, KIRREL1, RFX3, ERCC4, PPP2R1A, FBF1, ATP2C1, BTD, ANLN, SS18L1, TGFB3, TMED10, GATA3, CDH23, LRRC4C, CCR2, SOX4, CACNA2D4, GJA1, IL5, RBM38, TGFB1, CDKN3, CDK5, FKBP1A, STX16, RORC, CASR, TSC2, SH2D1A, SUZ12, ABAT, H3C11, PRKAA1, IFNA4, KITLG, CLEC7A, PIP5K1B, OS9, ACOT8, CD2AP, NKX3-1, STX10, POLD3, MYB, NDUFA3, SLC17A9, P2RX5, CTNNB1, LPAR1, SST, HEY2, RNMT, SEH1L, TIAM1, FAS, CCNA2, STT3B, CAV1, MAPK9, PPIL2, ICA1, VAV1, PDX1, PEX14, GUCY2F, ABCB1, XRCC4, MAPK15, CDC50B, SLC30A8, NTRK3, DMRT3, RPSA, IFNA1, CHMP2A, SF1, PER2, NKX2-8, CA2, PEX7, FBN2, PIGG, SH3GLB1, NKAP, ARHGAP27, ALDH1L2, GCC2, SELENOI, ACAD8, NKX6-1, KLF5, FAU, CDC23, MBTPS1, GRB2, NPY5R, KCNN2, GYG1, FLCN, TJP3, ZP3, PNPLA5, MAPK8IP3, ESCO1, DRD3, PLPP1, ATP5MC1, LEFTY2, HSD3B2, LNPK, SNCB, ZHX2, CYP4V2, SEMA4D, TIPARP, PKP1, PMS2, DNAJC5, SENP6, MEGF8, SYNJ1, JPH3, GATAD2A, LEF1, STEAP2, SIRT2, ADA, GOLGA2, ANO8, FLT4, GRM5, FOLR1, SPDL1, RNF222, DCXR, ARPC3, H2BC11, ME2, OTUD6A, SLC30A1, NDUFS6, CDKN2A, GET3, CRABP2, PDGFRB, KRTAP4-6, RBFOX1, CES4A, MRPS7, PPARG, TBCE, AURKB, SMAD2, PAWR, PFKFB4, SEMA4F, GPER1, KCNJ3, RPS6KC1, SEC24D, GLYATL3, CHM, CD93, ENSA, SLC1A3, MTOR, IDH1, LRIF1, COX6B1, JUN, LIPG, PAK1, PRDM9, HFE, OSM, PROX1, MCCC2, NUP54, GPLD1, MAPT, TGIF2, PRKCA, RPS3, CCNG1, GSTM3, EPHB1, TGM2, NAA50, RNF31, H3-3A, SEMA6B, RHOJ, MRPL47, OR6A2, DST, CACFD1, LMOD1, VEGFC, PLXNC1, ACTA1, TFAP4, SEMA3F, PLSCR1, ISG15, XBP1, PI15, ABCA1, CNOT1, EFNB2, DMRTB1, RPS5, AKR1B1, SCN5A, CUL5, UFD1, CUL3, CENPP, HOXB6, MECP2, PMF1, RAB10, IDH2, ZFPM1, ARPC1B, ARHGEF2, CD209, ANG, RYR1, HCK, TGS1, RPS6KB1, KLF4, SYT11, DAB2, CAMSAP2, NFATC4, CTSV, MMGT1, RNF24, PBK, GPX1, TRIM47, MCF2L, IL17RA, CNR1, LRRK2, ESR1, RNF5, KAT2A, ALOX12B, ERI1, KLHL29, PICK1, FCGR3B, CAMK2G, H3C3, FAM89B, RTP4, SH2D1B, PTPRN2, MPDU1, TYK2, MDM2, TBC1D32, SRPK1, PIK3CG, PARP1, NKX2-5, CCND2, HHIP, DPEP3, ATRX, DNM2, UBA52, CDK1, C5AR2, RPL22, RNF139, UTS2R, PSMC2, EXO1, DUS1L, RPL14, HBG2, ROR2, INTU, HRH1, LTA, HGF, FXR2, KCNK3, NSMF, MAP1LC3C, NUMB, GLG1, GRIA2, GATA4, SYNE4, PITX2, NDUFA13, FIGLA, UBE2D1, MRPL10, OLFM1, RARRES2, USP28, CD55, ZFPM2, RPS15, WFIKKN1, OR13H1, ZNF536, YWHAH, SNRPF, ATP6V1C2, TRPC5, VEGFA, ESRRG, SRI, MYLIP, CDC42EP2, IFNLR1, CDH17, UBE2B, H4C12, PRKAR1A, PAPSS2, IGBP1, IQGAP3, HTR2A, FZD9, PDGFC, PIK3CD, BMPR1B, BRD2, EIF4E, CFAP74, RPL9, ENPP1, PTGDS, CEP120, WHAMM, BLOC1S4, LTV1, MAPKAPK2, MAN1C1, MYH2, GPAA1, LMX1A, MAP3K11, REEP2, SLC8A1, TIMM10, NLGN1, LEP, IL21R, TACR2, HTR2B, FANCD2, RPH3AL, LCK, WASHC1, DNAH3, TACR1, SERPINB5, CD6, HDAC3, PRIM1, OMD, KALRN, CCNL2, PLXNA2, EFEMP1, CFI, CUL4A, SERINC5, S100A12, MMAA, CEBPB, PARP16, PARL, OR6S1, TMEM39A, SMN1, TAF7, MTNR1B, KLHL6, TBX1, CHRNA4, FGF10, DCLRE1B, PYGO1, MYO5A, SCN9A, BSN, KNTC1, CYP7B1, IRX5, IFNA6, TACO1, CLVS2, PSMB5, ICAM2, CAMK2N2, SKA3, TERF2IP, DHRS4, LRTM2, CD276, SRSF9, MRGPRX2, CYLC1, ZC3HAV1, SLC29A2, SKIC8, SACK1D, TP53, ST3GAL2, EPB41L5, GRIN1, PHLDA3, RPS6KA3, POM121, HLA-DRB3, ERBB2, RPLP2, IPO13, RDH12, PBX3, CLTCL1, AASDH, OR51B6, SLC22A9, FABP9, ARHGEF6, CALHM1, ALOX15, PLOD3, RNPEPL1, WDPCP, HECTD3, CHMP4B, PSMD10, BAD, OR2A4, HMGCR, GCK, G3BP2, SLITRK1, SDHC, PFKL, SREK1, CA9, ETV1, PLEKHA8, CD247, GAB1, RAP1A, DENND1A, RPGRIP1, ICE1, DEFB106B, ADCY9, LRRC24, SLC6A1, CDK7, NSD3, TSPO, WNT11, SCX, RAB26, PLPPR5, CHRNA7, PYCARD, TXNL1, RBKS, U2AF2, RAB9A, ARHGAP4, MMP2, SLC22A13, AVPR2, UGT8, AGTR1, SYCP2, ABL1, SHH, CNOT3, CHI3L1, CTSC, STUB1, FHL3, ID1, PSMD9, TIAM2, PRKCD, ACTG2, GRK5, CAV2, RPL11, SLC22A12, SLC16A14, DCTN1, ARSL, DDIT3, NT5E, GPX2, ACTN4, SPATA22, AICDA, JCHAIN, PLEKHB2, ARID1A, GFAP, TCIRG1, MMP15, SLC35C1, MTA2, RAB7A, MAP2K1, TMLHE, BCL10, WFDC10B, OR51A4, PRPF4, PLCE1, SRP9, SOCS4, PNPLA1, EIF3E, CKAP5, TWIST1, SDC1, ASPA, FTCD, GPR161, MAD2L1, PGAP1, SIAH2, POLDIP2, GSS, PARK7, IFT172, CSF1, DPP10, DVL1, EGF, PNKP, MED12, AXIN1, GRIK3, ASAP3, DNMT3A, TGFB2, EIF2S1, CFAP96, HACD1, BCHE, ANO4, CX3CL1, CCL4, SLC11A2, SELP, TAL1, OSR1, SLC67A1, CLIC5, VCL, ECT2, ATP9A, SETDB1, SPIN1, CACNA1B, PTPA, WDR19, EPHA5, OGDHL, CYP17A1, HOXA5, KCNJ11, ITPR2, ATIC, ATRAID, LACRT, CCR7, MRPL49, IFIH1, SPATA13, PGAM1, MPP7, LAYN, TADA1, LYN, SMAD4, RAB11A, CD4, RAB27A, BCKDHB, MUL1, WDFY3, ZPR1, MBL2, ACADM, NOC2L, ATP6V1A, GNB1, NACA, PPFIA4, ERH, KCNQ4, SYN1, MEF2A, AP5S1, IRF7, HOMER3, STRC, KCNN4, OR2H1, MUTYH, ATP2B1, FGD6, ACTR8, ARL13B, LINGO2, PSMC4, CCN2, ADCY2, MAS1, ACBD4, SPP2, ITGB3, GSTP1, RHOA, PRKCG, SLC9A5, PIK3R1, CARMIL1, MAP2K2, PPP3CA, TRAF2, NF1, IL1B, CAPN1, RGMA, WDR36, OR1D5, CACNA1A, MAF1, RANGRF, PSMB2, SSU72, LIPC, OR52B4, NCBP2, CCT7, PRKAA2, IRAK4, CHEK1, AKAP6, SCNN1G, ROBO2, NTN1, MED24, SMPDL3B, MED18, LLGL1, RNF220, H2AZ1, RASGRP4, CCZ1, RSPH1, COA8, TIMM22, WDR62, FGD5, HRAS, SLC1A4, CYB5D2, PDCD6, SOCS3, PRKCQ, KLRC4-KLRK1, STXBP4, OR8A1, ETFBKMT, H2BC5, KYAT1, DUSP1, RALB, OGT, UBE2I, SERPINA4, USP5, NDRG3, RB1, ARHGAP35, MYO1C, ANAPC2, NCOA4, BTG2, PPIH, WNT5B, AKR1C2, ABHD5, SPACA1, TMEM9B, SLC28A2, GAREM1, SOD1, MUC21, PDGFD, MTX1, WWP2, GALNT3, CCL2, WNT4, TLR8, PLCB1, TTF1, SNRPE, CEBPG, PCSK6, NR4A3, LGALS9, WFS1, BDKRB2, SLC8A3, MPP2, SLC2A5, DAB2IP, CREM, APOLD1, PROX2, VAMP2, MUCL3, COPB1, SETSIP, OR10G9, SIRT5, MYOCD, ELOVL5, KEAP1, FBXO7, TSGA13, FBXL5, HLA-DOA, SYT16, SHTN1, AAAS, PTPRN, GPC3, PDK3, SRC, HNRNPR, SERPINF1, BIRC3, EIF5A, CLDN18, CDK5R1, AQP5, FKBP4, FITM2, AGXT, EDNRA, OTULIN, FCER1G, WDTC1, LGALS3, LGMN, DDX46, ATP5PO, FZD4, CDC42, CELA3A, KIT, CLN6, LAMA5, PHGDH, PTCH1, ABL2, RORA, UHMK1, CASP3, MCHR1, DNMT1, RAB8A, INHBA, MACROH2A2, NGFR, SDC2, ZWILCH, KCNA4, EPC1, KLK8, HDAC6, BORA, SMAD1, CALM1, SLC38A3, S1PR3, SSX2IP, ADRB2, ARIH2, RYR2, DSC3, MAEL, CCL18, RELB, UGCG, WWTR1, RAB13, ZNF248, PUM2, ING1, CNTFR, HYOU1, PKIG, CADPS2, PDPK1, NAGPA, TPCN1, HYCC1, PAQR7, EPHA4, SNTB2, APOC3, MAPKAPK5, GH1, DCN, NCAM1, SLC6A7, PAICS, HTT, IL17A, SEZ6, VPS33B, LZTS1, URM1, CDC37, NLRP6, ARFGEF2, USF1, APOC2, PDIA3, HDAC2, SPHK1, NRROS, CBS, FGFR1, SLC17A8, PTPRO, ATP1B2, MAPRE1, CXCL11, FBXO6, ITIH4, IGF1, DLG1, NTF4, CD27, CFP, TSC1, KLHL8, CHRM3, FN1, UCN, MYL11, PDS5B, EP300, RALA, SH3GL2, BAHD1, WNT6, NRXN1, PI4K2A, VAMP3, SLC18A2, SSTR1, RCC2, QKI, NOAZFP, MAPK3, EIF3D, MRPS14, UAP1L1, PSMB3, PLXNA1, STX1B, SYT15, RBCK1, TWF1, XPOT, ATP6V1G2, SLC35B2, ATP1B3, F2R, CENPT, PACSIN2, DLX6, SHOX2, NBN, CCRL2
Column: pone.0200003.s006.txt--Unnamed_169

Paper: PMC6049916 (part 58 of 145)
